Paper: PMC9745484 (part 2 of 24)
Source: Rummagene, which extracts columns of genes from supplementary tables. Genes are given as human symbols even where the study used another organism, and not in the table's order.

Column: JCSM-13-3106-s001.xlsx-Sheet1-cluster_0
Caption: and DLK1 and inhibitors of cell cycle (CDKN1C) implicating a satellite‐like cell population (Table **S2**)  Table S2. Enrichment of snSeq clusters  Click here for additional data file
Genes (2226): A2M, AADAT, AAK1, AARS1, ABAT, ABCA10, ABCA6, ABCA8, ABCA9, ABCC9, ABCG1, ABHD17C, ABHD3, ABI3BP, ABLIM2, ABLIM3, ABO, ACACA, ACACB, ACAN, ACAT2, ACBD3, ACCS, ACMSD, ACOT11, ACOT7, ACSF2, ACSS1, ACSS2, ACSS3, ACTA1, ACTC1, ACTG1, ACTG2, ACTN2, ACTN4, ACVR2A, ACVR2B, ADAM22, ADAM28, ADAM33, ADAMTS1, ADAMTS12, ADAMTS2, ADAMTS20, ADAMTS5, ADAMTS9, ADAMTSL1, ADAMTSL3, ADARB2, ADCY1, ADCY2, ADCY8, ADD2, ADD3, ADGRB3, ADGRV1, ADH4, ADH6, ADRA1A, ADRA1B, AFAP1L1, AFAP1L2, AFDN, AFF2, AFF3, AGAP1, AGBL1, AGL, AGPAT5, AGTPBP1, AHI1, AIG1, AJAP1, AJUBA, AK1, AK5, AKAP19, AKAP6, AKNA, AKR1C1, AKR1C2, ALDH18A1, ALDH1L2, ALPK1, ALPK2, ALPK3, AMACR, ANGPTL4, ANK1, ANK3, ANKFN1, ANKRD1, ANKRD30BL, ANKRD44, ANKS1A, ANKS1B, ANKUB1, ANLN, ANO5, ANOS1, ANP32A, ANTXR1, ANTXR2, ANXA11, ANXA2, ANXA4, AP1S2, APBA1, APBA2, APC2, APOL2, ARCN1, ARF4, ARHGAP11A, ARHGAP15, ARHGAP24, ARHGAP26, ARHGAP28, ARHGAP29, ARHGAP6, ARHGEF2, ARHGEF28, ARHGEF4, ARHGEF6, ARID5B, ARK2C, ARLN, ARMC3, ARMC9, ARPP21, ASAP3, ASB18, ASB5, ASIC2, ASPM, ASRGL1, ASS1, ASTN1, ASXL3, ATAD2, ATCAY, ATF3, ATF5, ATG101, ATG7, ATL3, ATOH8, ATP10D, ATP11A, ATP11C, ATP1A2, ATP2A1, ATP2B1, ATP5F1B, ATP5F1D, ATP5F1E, ATP5MC2, ATP5MC3, ATP5MG, ATP6V0C, ATP6V1E2, ATP6V1F, ATP8A2, ATXN1, AURKB, B3GLCT, B4GALNT3, B4GALT4, BAALC, BAIAP2, BAIAP2L1, BARD1, BARX2, BBOF1, BBOX1, BBS9, BCAM, BCAS3, BCKDHB, BCL11A, BCL11B, BCL2, BCL2L14, BCL7A, BEND4, BEND6, BEST1, BEST3, BET1L, BEX1, BHMT, BHMT2, BICC1, BICDL1, BIN1, BLACAT1, BLCAP, BLM, BMF, BMP1, BMP2, BMP5, BMP6, BMP7, BMPER, BMPR1B, BMX, BNC2, BNIP3, BOC, BRCA2, BRINP3, BRIP1, BSG, BTF3, BTN3A1, BTN3A2, BTN3A3, BUB1, BUB1B, C10orf71, C11orf24, C12orf60, C12orf75, C14orf132, C19orf53, C1QTNF7, C1RL, C1S, C1orf198, C1orf21, C21orf58, C3orf70, C4BPA, C6, C7, C8orf34, CA8, CA9, CACNA1A, CACNA1C, CACNA1E, CACNA1H, CACNA1S, CACNA2D1, CACNA2D3, CACNB1, CACNG1, CACNG4, CACNG7, CADM2, CADPS2, CALCR, CALD1, CALN1, CALU, CAMK1D, CAMK2A, CAMTA1, CAP2, CASP4, CASQ2, CASS4, CASZ1, CATSPERE, CAV3, CAVIN1, CAVIN4, CBR4, CBX8, CCBE1, CCDC141, CCDC144A, CCDC152, CCDC169, CCDC171, CCDC178, CCDC200, CCDC7, CCDC80, CCDC88A, CCDC88C, CCDC91, CCN1, CCN5, CCNB1, CCND1, CCPG1, CCSER1, CCT6B, CCT8, CD22, CD24, CD34, CD4, CD44, CD47, CD55, CD82, CD9, CDC14B, CDC25C, CDC42EP3, CDCA2, CDCA7, CDCA8, CDH1, CDH10, CDH11, CDH12, CDH15, CDH18, CDH20, CDH23, CDH4, CDH6, CDK1, CDK14, CDKL5, CDKN1A, CDKN1C, CDR2, CDSN, CEBPD, CEBPG, CECR2, CELF4, CELF5, CENPE, CENPF, CENPH, CENPI, CENPK, CENPU, CEP126, CEP128, CEP135, CEP152, CEP55, CERS3, CFAP161, CFAP44, CFH, CFI, CFL2, CHAF1A, CHD5, CHD7, CHL1, CHODL, CHRM3, CHRNA1, CHRNB1, CHRND, CHRNG, CHST11, CHST8, CHST9, CHSY3, CHTF18, CIT, CKAP2, CKB, CKM, CLCN5, CLDN11, CLDN18, CLIC2, CLIP1, CLIP2, CLMB, CLSPN, CLSTN2, CLVS1, CLVS2, CMBL, CMIP, CMYA5, CNKSR2, CNMD, CNR1, CNTLN, CNTN4, CNTN5, CNTN6, CNTNAP2, CNTNAP4, CNTNAP5, COBL, COBLL1, COL11A1, COL11A2, COL12A1, COL14A1, COL16A1, COL19A1, COL1A1, COL1A2, COL22A1, COL23A1, COL25A1, COL26A1, COL28A1, COL2A1, COL3A1, COL4A5, COL5A1, COL5A2, COL5A3, COL6A3, COL9A1, COL9A2, COL9A3, COLEC12, COLGALT2, COPA, COPB2, COPG1, COPS9, COPZ2, COTL1, COX4I1, COX6A1, COX6B1, COX7C, COX8A, COXFA4, COXFA4L2, CPA6, CPAMD8, CPEB1, CPED1, CPM, CPNE4, CPNE8, CPZ, CREB3L1, CRIM1, CRMP1, CRYAB, CRYL1, CSGALNACT1, CSMD1, CSRP2, CTBS, CTH, CTNNA2, CTSO, CTTNBP2, CUX1, CUX2, CXADR, CXXC4, CXXC5, CYB5R1, CYP27A1, CYP2J2, CYP51A1, CYP7B1, CYYR1, DAAM1, DAB2, DACH1, DACH2, DAG1, DAP, DAPK1, DAPK2, DBN1, DCAF8L2, DCC, DCHS2, DCLK1, DCLK2, DCN, DCX, DDAH1, DDR2, DDX11, DDX17, DDX60, DECR1, DENND5B, DEPDC1B, DERL3, DES, DEUP1, DGKB, DGKG, DGKI, DHCR24, DHRS3, DIAPH2, DIAPH3, DIPK2A, DISP3, DKK2, DLC1, DLEU7, DLGAP1, DLGAP5, DLK1, DLL1, DMD, DMGDH, DMRT2, DNA2, DNAAF9, DNAH11, DNAH17, DNAH6, DNAJB9, DNAJC1, DNAJC12, DNAJC3, DNAJC6, DNM3, DNMT3B, DOCK1, DOCK2, DOCK3, DOCK4, DOK5, DOK7, DPF3, DPP10, DPP6, DPT, DPY19L2, DPYD, DPYSL2, DPYSL3, DPYSL5, DSCAM, DSCAML1, DSE, DTL, DTNA, DTX4, DUSP6, DYM, DYNC1I1, DYNC2H1, DYRK2, DYSF, DZIP1L, E2F7, E2F8, EBF1, ECHDC2, ECT2, EDA2R, EDIL3, EDNRB, EEF1G, EEF2K, EEIG1, EEIG2, EFEMP1, EFHD2, EFNA5, EGR1, EGR2, EGR3, EHBP1, EHBP1L1, EIF1B, EIF5A2, ELAVL2, ELAVL3, ELAVL4, ELF4, ELFN1, ELMO1, ELMOD1, ELN, ELOB, ELOVL5, EMC10, EMILIN2, EML5, EML6, EMP1, EMP3, EMX2, ENAH, ENO1, ENO2, ENO3, ENOX1, ENPEP, ENTREP1, ENTREP2, EPB41, EPB41L4A, EPB41L4B, EPHA3, EPS15, EPSTI1, EPYC, ERAP1, ERAP2, ERBB3, ERBB4, ERC2, ERG, ERG28, ERMP1, ERN1, ESCO2, ESPL1, ESR2, ESRRG, ETS2, ETV1, EVA1C, EVC, EVC2, EXO1, EXOC4, EXTL3, EYA4, EZH2, EZR, FADS2, FAM107B, FAM111A, FAM114A1, FAM13C, FAM151A, FAM162A, FAM169A, FAM171A2, FAM171B, FAM20A, FAM78B, FANCB, FANCD2, FANCD2OS, FANCI, FAP, FASTKD1, FAT1, FAT4, FAU, FAXC, FBLIM1, FBLN1, FBLN5, FBLN7, FBN1, FBN3, FBXL13, FBXL7, FBXO32, FDFT1, FEM1B, FEZ2, FGD4, FGD5, FGF10, FGF12, FGF14, FGF18, FGF9, FGFR2, FGFR3, FGFR4, FHIP1A, FHOD3, FIGN, FILIP1, FKBP7, FKBP9, FLG, FLNC, FLRT1, FLRT2, FMO1, FNBP1L, FNDC1, FNDC3B, FOS, FOXP2, FRAS1, FREM1, FREM2, FREM3, FRMD3, FRMD4B, FRMD5, FRMPD1, FRMPD4, FRRS1L, FRZB, FSHR, FSIP1, FST, FSTL3, FSTL4, FSTL5, FUT9, FXR1, FYB1, FZD3, FZD4, GAB2, GABBR2, GABRA2, GABRB3, GABRG3, GADD45GIP1, GADL1, GALK2, GALNT10, GALNT12, GALNT2, GALNT7, GALNTL6, GAMT, GAP43, GAPDH, GARS1, GAS1, GAS7, GASK1A, GASK1B, GATA6, GBE1, GBP1, GBP3, GCLC, GCNT1, GDPD1, GEN1, GFPT1, GFRA1, GFRA2, GGTA1, GHR, GINS1, GINS2, GJA1, GJC1, GK5, GLCE, GLI3, GLIPR2, GLRA2, GLS, GLYATL2, GMPPB, GNAO1, GNG11, GNG2, GNG4, GOLGA5, GOLGA8A, GOLGA8B, GOLGB1, GOLIM4, GOLPH3L, GPA33, GPC1, GPC3, GPC4, GPC5, GPM6A, GPM6B, GPR158, GPR173, GPR180, GPRC5B, GPRIN3, GPT2, GRAMD1B, GRAMD2B, GREB1, GRIA1, GRIA2, GRIA4, GRID1, GRID2, GRIK2, GRIK3, GRIK4, GRIN2A, GRIN2B, GRIP2, GRK5, GRM3, GRM5, GRM8, GSG1L, GSTM2, GTF2IRD1, GTSE1, GUCY1A1, GYPB, GYPE, GYS1, H2AC6, H2AZ1, H3-3A, H4C3, HACD1, HAPLN1, HECTD2, HECW1, HECW2, HEG1, HELLS, HERPUD1, HES6, HEYL, HFM1, HGSNAT, HHIP, HINT1, HIP1R, HIPK2, HIPK4, HJURP, HK2, HM13, HMCN1, HMGA2, HMGB2, HMGB3, HMGCR, HMGCS1, HNF4G, HNRNPA0, HNRNPA1, HOXB5, HOXB6, HPSE2, HRC, HRH1, HRNR, HS3ST3A1, HS3ST5, HS6ST2, HS6ST3, HSD17B11, HSD17B7, HSP90AA1, HSP90AB1, HSP90B1, HSPA1A, HSPA8, HSPB1, HSPB3, HSPE1, HSPG2, HSPH1, HYKK, IARS1, IDH1, IDI1, IER2, IFI16, IFI35, IFI44, IFI44L, IFNGR2, IGDCC3, IGDCC4, IGF1, IGF2BP1, IGFBP2, IGFBP3, IGFBP4, IGFBP5, IGFBP7, IGSF1, IL17B, IL1R1, IL1RAPL1, IL1RAPL2, IL32, IL6ST, IL7, IMPA2, INAFM1, INHBA, INPP1, INPP4B, INPP5B, INSIG1, INSRR, INSYN2B, INTS1, IPMK, IQCJ-SCHIP1, IQGAP3, IQSEC1, IRAK4, IRF1, IRF9, ITGA10, ITGA11, ITGA2, ITGA3, ITGA4, ITGA5, ITGA6, ITGA7, ITGA8, ITGAV, ITGB6, ITGB8, ITGBL1, ITIH5, ITM2C, ITPR1, ITPR3, ITPRID2, ITPRIP, IZUMO4, JAG2, JAK1, JAK2, JAM3, JCAD, JMY, JPH1, JPH2, JPT1, JSRP1, JUN, JUNB, KANK1, KANK4, KAZN, KCNB1, KCNB2, KCND3, KCNG1, KCNH1, KCNH2, KCNH5, KCNH7, KCNH8, KCNIP1, KCNIP4, KCNJ10, KCNJ6, KCNJ8, KCNK1, KCNMA1, KCNMB4, KCNN2, KCNN3, KCNQ2, KCNQ5, KCNS3, KCNT2, KCTD7, KDSR, KHDRBS2, KHDRBS3, KIAA1549L, KIAA1671, KIAA1755, KIF11, KIF14, KIF15, KIF18A, KIF18B, KIF20B, KIF21A, KIF21B, KIF22, KIF23, KIF24, KIF26B, KIF2C, KIF4A, KIF5A, KIFC1, KIRREL3, KIT, KITLG, KLF4, KLF5, KLF7, KLF9, KLHL1, KLHL13, KLHL14, KLHL15, KLHL25, KLHL29, KLHL31, KLHL32, KLHL4, KLHL41, KLHL5, KLRK1, KMT5A, KNL1, KPNA2, KREMEN1, KREMEN2, KTN1, KY, L3MBTL4, LACTB2, LAMA1, LAMA2, LAMA4, LAMA5, LAMB1, LARGE1, LARP6, LDB2, LDB3, LDHA, LDLR, LEMD1, LFNG, LGR5, LHFPL2, LHFPL3, LHFPL6, LIFR, LIG1, LIMCH1, LIMS2, LIN28B, LIN9, LINC02798, LINGO1, LINGO2, LMAN1, LMCD1, LMNB1, LMNB2, LMO3, LMOD1, LMOD3, LMTK1, LOC105379199, LOX, LPAR1, LPAR2, LPIN1, LRCH1, LRFN5, LRMDA, LRP1, LRP2, LRP4, LRP6, LRRC17, LRRC39, LRRC49, LRRC8B, LRRC8C, LRRC8D, LRRK1, LRRK2, LRRN1, LRRTM4, LSAMP, LTBP3, LTBR, LUZP2, LYPD1, LYPD6, LYPD6B, LZTS1, MACROD1, MACROD2, MAGI1, MALRD1, MAMDC2, MAML2, MAMLD1, MAMSTR, MANBA, MAP1B, MAP2, MAP3K5, MAP3K8, MAP3K9, MAP4, MAP4K1, MAPK4, MAPT, MARCHF3, MARCKSL1, MAST1, MATN1, MBNL2, MBP, MCAM, MCEE, MCF2L, MCM10, MCM4, MCM8, MCUB, MDGA1, MDGA2, ME1, ME3, MECOM, MEF2C, MEGF10, MELK, MET, MEX3A, MFAP3L, MFSD1, MGAT4A, MGAT4C, MGAT5, MGME1, MGMT, MGP, MGST1, MIA, MIA2, MICAL1, MICAL3, MIF, MINDY4, MIPOL1, MITF, MKI67, MKRN3, MLIP, MLLT11, MLLT3, MMAB, MMP16, MND1, MOCOS, MORC4, MPP7, MPPED2, MRC2, MRFAP1, MRI1, MRLN, MRPL51, MRPS6, MSI1, MSI2, MSMO1, MSR1, MSX1, MTBP, MTHFD2, MTMR11, MTSS2, MTUS1, MTUS2, MVD, MVK, MVP, MXRA8, MYBPC1, MYBPC2, MYBPH, MYF6, MYH14, MYH15, MYH3, MYH7B, MYH8, MYL1, MYL11, MYL4, MYL6B, MYL9, MYLIP, MYLK, MYLK4, MYO15B, MYO16, MYO18A, MYO18B, MYO1B, MYO5C, MYOD1, MYOG, MYOM1, MYOM2, MYOM3, MYOT, MYOZ2, MYPN, MYPOP, MYRIP, MYT1, MYT1L, MZT2B, NAA11, NAA16, NAALADL2, NACA, NALCN, NAMPT, NAV2, NAV3, NBAS, NBEA, NBEAL1, NCAM1, NCAM2, NCAN, NCAPD2, NCAPD3, NCAPG, NCAPG2, NCAPH, NCK2, NCOA2, NCOA7, NCR3LG1, NCS1, NDC80, NDN, NDNF, NDRG1, NDRG4, NDST3, NDST4, NDUFA13, NDUFB11, NDUFB7, NDUFC1, NEB, NECTIN1, NEDD4L, NEFL, NEFM, NEK10, NEK11, NELL1, NES, NETO1, NETO2, NEXMIF, NEXN, NFASC, NFE2L2, NFE2L3, NFIA, NFIB, NFIC, NFIL3, NFIX, NGF, NHS, NHSL1, NHSL2, NIBAN1, NICOL1, NID1, NID2, NIN, NIPAL2, NKAIN1, NKAIN2, NKAIN4, NKD1, NME4, NMI, NMRK2, NNAT, NOL3, NOL4, NOP53, NOPCHAP1, NOSTRIN, NOTCH1, NOTCH3, NPNT, NR2F1, NR3C1, NR4A1, NR4A2, NR4A3, NR6A1, NRBF2, NRCAM, NRG2, NRG3, NRL, NRP1, NRXN1, NRXN3, NSDHL, NSG1, NSG2, NT5C2, NT5E, NTF3, NTM, NTN1, NTN4, NTNG1, NTRK2, NTRK3, NUAK1, NUCB2, NUMBL, NUP205, NUP210L, NUP62, NUPR1, NUSAP1, NXN, NXPE1, NXPH1, NXPH2, NYAP2, OAT, OBSCN, OCA2, OCIAD2, OLFML2A, ONECUT1, ONECUT2, OPCML, OPHN1, OPN1SW, OPTN, OSBP2, OSBPL10, OSBPL3, OSR2, OXR1, OXTR, P2RX3, P3H2, P4HA2, PAAF1, PAFAH1B3, PAG1, PAK5, PALD1, PALLD, PALM2AKAP2, PALMD, PAMR1, PAPPA, PARD6G, PARP12, PARP14, PARP9, PAX2, PAX3, PAX7, PBX1, PBXIP1, PCBP1, PCBP4, PCDH10, PCDH11X, PCDH11Y, PCDH15, PCDH19, PCDH7, PCK2, PCLAF, PCLO, PCSK2, PCSK5, PCSK6, PCSK9, PCTP, PDCD1LG2, PDE10A, PDE11A, PDE1A, PDE1C, PDE3A, PDE3B, PDE4B, PDE4DIP, PDE7A, PDGFA, PDGFRA, PDGFRL, PDK1, PDK3, PDLIM3, PDLIM5, PDZRN3, PDZRN4, PEG10, PEG3, PELI2, PEX5L, PFKFB3, PFKFB4, PFKP, PFN1, PGAM1, PGBD5, PGK1, PGM2L1, PGM3, PGM5, PGPEP1, PHF21B, PHGDH, PHYHIPL, PI15, PID1, PIEZO2, PIGB, PIK3R1, PIK3R3, PIR, PITX2, PIWIL4, PKHD1, PKM, PKNOX2, PKP2, PKP4, PLA2G4A, PLA2G4C, PLAAT1, PLAAT3, PLAC9, PLAGL1, PLCB1, PLCB4, PLCD4, PLCH1, PLCL1, PLD1, PLD5, PLEKHG3, PLEKHG4B, PLEKHG5, PLEKHH1, PLEKHH2, PLK4, PLOD2, PLPP1, PLPP3, PLPPR1, PLPPR3, PLSCR1, PLSCR4, PLXDC2, PLXNA2, PLXNA4, PLXNB1, PLXNB2, PLXNC1, PM20D2, PML, PNRC1, PODXL2, POLQ, POLR2L, POPDC1, POPDC3, POSTN, POU2F2, POU3F3, POU6F2, PPARG, PPARGC1A, PPARGC1B, PPFIA4, PPM1E, PPM1H, PPM1L, PPP1R14B, PPP1R14C, PPP1R3A, PPP2R2B, PRAG1, PRC1, PRDM5, PRDX2, PREX1, PRICKLE1, PRKAA2, PRKAR2B, PRKCA, PRKCB, PRKCE, PRKCH, PRKCQ, PRKD1, PRKG1, PRLR, PROM1, PROS1, PROSER2, PROX1, PRPSAP1, PRR11, PRRC1, PRRX1, PRSS23, PRSS48, PSEN2, PSORS1C1, PTCH1, PTCHD4, PTER, PTGER3, PTGIS, PTMA, PTN, PTOV1, PTPN13, PTPN3, PTPRE, PTPRF, PTPRJ, PTPRM, PTPRN2, PTPRO, PTPRQ, PTPRT, PTPRZ1, PTX3, PURA, PXDC1, PXK, PYGL, PZP, QKI, QRICH2, QTMAN, RAB11FIP4, RAB1A, RAB27A, RAB3C, RAB3IL1, RACGAP1, RACK1, RAD18, RAD51AP1, RAD51B, RAD54B, RADIL, RAI14, RALA, RALYL, RAN, RAP1GAP2, RAPGEF4, RAPGEF5, RAPSN, RARB, RASGEF1B, RASGRF2, RASSF3, RASSF4, RASSF8, RASSF9, RBM20, RBM24, RBM47, RBM8A, RBMS1, RBMS3, RBP5, RBPJ, RCAN2, REEP1, RELL1, RELN, REPS2, RERG, RETREG1, REXO2, RFC3, RFTN1, RFTN2, RFX4, RGL1, RGMB, RGS13, RGS21, RGS4, RGS6, RGS7, RHBDL3, RHD, RHOBTB1, RHOJ, RHOU, RHPN2, RIC1, RIF1, RIMS1, RIN3, RIPK1, RIPK2, RIPOR2, RIPOR3, RNF135, RNF144A, RNF144B, RNF152, RNF157, RNF175, RNF207, RNF212, RNF220, RNF44, RNFT2, RNLS, ROBO1, ROBO2, ROR1, ROR2, RORA, RPL10A, RPL11, RPL12, RPL13, RPL13A, RPL14, RPL15, RPL17, RPL18, RPL18A, RPL19, RPL21, RPL22, RPL23, RPL23A, RPL24, RPL26, RPL27, RPL27A, RPL28, RPL29, RPL3, RPL30, RPL32, RPL34, RPL35, RPL35A, RPL36, RPL36A, RPL37, RPL37A, RPL38, RPL39, RPL41, RPL5, RPL6, RPL7, RPL7A, RPL8, RPL9, RPLP1, RPLP2, RPS10, RPS11, RPS12, RPS13, RPS14, RPS15, RPS15A, RPS16, RPS17, RPS18, RPS19, RPS2, RPS20, RPS21, RPS23, RPS24, RPS25, RPS27, RPS27A, RPS28, RPS29, RPS3, RPS3A, RPS4X, RPS5, RPS6, RPS7, RPS9, RPSA, RRAGD, RRBP1, RRM2, RSAD2, RSPO3, RTKN2, RTL1, RTN2, RTN3, RUNDC3B, RUSC2, RYR1, RYR2, RYR3, S100A10, S100B, SACS, SALL3, SAMD3, SAMD4A, SAMD5, SAMD9L, SAP30, SASH1, SASS6, SAT1, SATB1, SAXO1, SBK1, SC5D, SCARA5, SCD, SCFD2, SCG3, SCLT1, SCMH1, SCN1A, SCN2A, SCN3A, SCN3B, SCN8A, SCN9A, SCRIB, SDC2, SDK1, SDK2, SEC16B, SEC23A, SEC24D, SEC31A, SEL1L, SELENOP, SELENOS, SELENOW, SEMA3A, SEMA3D, SEMA3E, SEMA5A, SEMA5B, SEMA6B, SEPTIN1, SEPTIN11, SEPTIN4, SERINC2, SERPINB6, SERPINE2, SERPING1, SERPINI1, SETX, SEZ6L, SFMBT1, SFMBT2, SFRP2, SFT2D2, SGCA, SGCZ, SGIP1, SGO1, SGO2, SH2B2, SH2D3C, SH3BP4, SH3BP5, SH3D19, SH3GL2, SH3PXD2B, SH3RF1, SH3RF3, SHANK2, SHC3, SHCBP1, SHD, SHFL, SHISA3, SHISA9, SHLD2, SHROOM2, SHROOM3, SIK2, SIM1, SIM2, SINHCAF, SIPA1L1, SKIL, SKP2, SLAIN1, SLC16A10, SLC16A7, SLC16A9, SLC1A2, SLC1A3, SLC1A5, SLC22A15, SLC22A23, SLC22A5, SLC24A2, SLC24A3, SLC25A35, SLC25A4, SLC25A43, SLC25A5, SLC25A6, SLC29A1, SLC29A2, SLC2A1, SLC2A10, SLC2A3, SLC30A4, SLC31A1, SLC33A1, SLC35B3, SLC35F1, SLC35F3, SLC35F4, SLC41A2, SLC44A2, SLC44A3, SLC44A5, SLC46A3, SLC4A10, SLC4A3, SLC4A4, SLC5A3, SLC6A1, SLC6A5, SLC6A6, SLC6A8, SLC7A11, SLC7A3, SLC8A1, SLC8A3, SLC8B1, SLCO4C1, SLCO5A1, SLF1, SLFN11, SLFN5, SLIT1, SLIT2, SLITRK5, SMAP2, SMARCA2, SMC2, SMC4, SMC6, SMIM14, SMIM26, SMIM3, SMOC1, SMOC2, SMPD3, SMPX, SMYD1, SND1, SNORC, SNRPD2, SNRPE, SNRPF, SNRPN, SNTB1, SNTG1, SNTG2, SNX18, SOHLH2, SORBS2, SORCS3, SORL1, SOS1, SOX11, SOX13, SOX5, SOX6, SOX8, SOX9, SP100, SP110, SP140, SP140L, SPARC, SPATA1, SPATC1, SPC25, SPDL1, SPECC1, SPEF2, SPEG, SPHKAP, SPINT2, SPOCK1, SPOCK3, SPON1, SPON2, SPSB4, SPTB, SPTBN1, SPTBN2, SPTBN4, SPTLC3, SQLE, SRC, SRGAP3, SRL, SRPK3, SRPX, SRRM1, SRRM3, SRRM4, SSUH2, ST6GAL1, ST6GAL2, ST6GALNAC3, ST6GALNAC5, ST8SIA1, ST8SIA2, ST8SIA4, ST8SIA5, STAC, STAMBPL1, STARD13, STARD8, STAT2, STAT3, STAT5A, STAT6, STC2, STIL, STIP1, STK17B, STK26, STK3, STMN1, STMN2, STMN4, STOM, STRADB, STRIP2, STX12, STX5, STXBP5, STXBP5L, STXBP6, STYXL2, SULF1, SULT1E1, SUSD5, SV2C, SVIL, SVOP, SYNE2, SYNE3, SYPL2, SYT1, SYT11, SYT14, SYT16, SYT17, SYTL2, SYTL3, TAC1, TACC1, TACC2, TACC3, TACR3, TAGLN3, TANC1, TANC2, TBC1D1, TBC1D20, TBC1D2B, TBC1D32, TBC1D8, TBC1D8B, TBL1X, TBX1, TBX18, TBX19, TCEA1, TCERG1L, TCF7L2, TCP11L2, TDP1, TEAD4, TENM1, TENM2, TENM4, TENT5A, TES, TET3, TFG, TFPI, TFRC, TGFBI, TGFBR3, THBS1, THBS2, THOP1, THSD4, THSD7A, TIAM1, TLE4, TLL1, TMCC2, TMED5, TMEM106A, TMEM117, TMEM131L, TMEM132A, TMEM132B, TMEM132D, TMEM135, TMEM163, TMEM176B, TMEM178A, TMEM178B, TMEM182, TMEM196, TMEM200A, TMEM205, TMEM232, TMEM233, TMEM26, TMEM263, TMEM38A, TMEM38B, TMEM39A, TMEM47, TMEM50B, TMEM87B, TMOD1, TMPO, TMSB10, TMTC1, TMTC2, TNFRSF12A, TNFRSF19, TNFRSF1A, TNFRSF21, TNFRSF25, TNIK, TNNC1, TNNC2, TNNI1, TNNI2, TNNT1, TNNT2, TNNT3, TNS3, TNXB, TOMM7, TOP2A, TOR1AIP1, TOX3, TP63, TPD52, TPI1, TPM2, TPM4, TPX2, TRABD2B, TRAM1, TRANK1, TRDN, TRHDE, TRIB2, TRIB3, TRIM22, TRIM28, TRIM34, TRIM36, TRIM38, TRIM5, TRIM54, TRIM55, TRIM56, TRIM59, TRIM72, TRIM9, TRMT112, TRMT9B, TRPC4, TRPC4AP, TRPM3, TSHZ2, TSPAN12, TSPAN33, TSPAN7, TSPAN8, TSPOAP1, TSPYL2, TTC39B, TTK, TTLL7, TTN, TTYH3, TUBB, TUBB2A, TUBB2B, TUBB3, TUBB4B, TUFM, TULP3, TVP23A, TWIST1, TWIST2, TXLNB, TYMP, UAP1, UBA52, UBA7, UBASH3B, UBB, UBE2E2, UBE2J1, UBL5, UGDH, UGGT2, UHRF1, UNC13A, UNC13C, UNC45B, UNC5C, UNC5D, UNC79, UNC80, UQCR10, UQCRB, UQCRH, UQCRQ, USO1, USP28, USP6, USP6NL, UST, UTRN, UXS1, VANGL2, VAT1L, VAV3, VCAN, VDAC2, VEGFC, VGLL2, VGLL4, VIM, VIPR2, VKORC1, VLDLR, VPS13B, VRK1, VWCE, VWDE, WARS1, WDR54, WDR62, WDR76, WEE1, WIPF1, WIPF3, WIPI1, WNK2, WNK3, WNT5A, WSCD1, WWC1, WWTR1, XBP1, XIRP2, XKR4, XPOT, XRCC2, XYLT1, YPEL1, YWHAH, ZBTB16, ZBTB18, ZBTB20, ZBTB38, ZBTB7C, ZC2HC1A, ZC3HAV1, ZCCHC24, ZDHHC14, ZDHHC9, ZEB1, ZEB2, ZFHX3, ZFHX4, ZFP36, ZFP36L1, ZFPM2, ZFYVE28, ZGRF1, ZIC1, ZIC4, ZMAT4, ZNF354C, ZNF367, ZNF385B, ZNF385D, ZNF391, ZNF436, ZNF536, ZNF608, ZNF695, ZNF714, ZNF736, ZNF738, ZNF75D, ZNF804A, ZNF804B, ZSWIM6
